Source: Rummagene, which extracts columns of genes from supplementary tables. Genes are given as human symbols even where the study used another organism, and not in the table's order.

Genes (44): B4GALT5, P4HA1, PLSCR1, EGR1, TGFBR3, CASP4, SGK1, HMOX1, CCN1, NEDD9, CCL2, TIMP1, IFIT1, NNMT, ATF3, CCL20, ZNF331, RGCC, S100A8, RGS2, NR4A1, RHOB, JUNB, FOSB, CEBPD, FOS, IFITM2, LCN2, ALOX5AP, TCIM, SOD2, ADAMTS1, DUSP1, CISH, NR4A2, ADM, KLF6, ZFP36, DUSP6, ANXA1, TLR3, APOLD1, MAFF, GADD45B
Column: Table_1.xlsx-45-SOCS2
Caption: as presented in the Venn diagram in Figure 3C (Detailed results were provided in **Supplementary Materials S1**)  A list of 45 NAFLD-related shared genes  Click here for additional data file

Paper: PMC10009268
